Paper: PMC7693346
Source: Rummagene, which extracts columns of genes from supplementary tables. Genes are given as human symbols even where the study used another organism, and not in the table's order.

Column: jcm-09-03458.nxml--Up-Regulated_DEGs
Caption: genes revealed that 188 pathways (including duplications) are likely related to IgG4-ROD (Figure 6, **Table 7**)  Differentially expressed genes of IgG4-ROD versus normal lacrimal gland: top 40 in descending p valueCST4PRR4LACRTHMGCS2LPODMBT1FAM83ASCGB1D1SLC2A5ATP2B2LCN1NRG3CHRM1LMO4LYZEDACCR7CNR2ALPK2AZGP1P1PPP1R16BCGNL1CHST1MYH11NPHS1LONRF2RASSF2SCGB2A1TBC1D30PPP1R1APLEKHG1PGRCHRM3SLC12A2LINC00649C22orf34DLK1HSPG2TNFRSF8CAMK2N1
Genes (26): ACOXL, ADGRE1, ADGRE2, APOC1, APOC2, C4B, CHI3L1, COL6A5, CYP27B1, FCGR1A, FHAD1, HAMP, HTRA4, IGSF6, MMP12, OLFM4, PLA2G7, PTP4A3, SERPINA1, SLC23A1, SPP1, TBXT, TCF19, TDO2, TNFRSF8, VDR

Column: jcm-09-03458.nxml--Down-Regulated_DEGs
Genes (9): DDIT3, GALNT15, IQCN, LAMC3, MTARC2, NLGN1, NR1D2, NR3C2, RGPD5

Column: jcm-09-03458.nxml--Gene_Name
Genes (37): ALPK2, ATP2B2, CAMK2N1, CCR7, CGNL1, CHRM1, CHRM3, CHST1, CNR2, CST4, DLK1, DMBT1, EDA, HMGCS2, HSPG2, LACRT, LCN1, LMO4, LONRF2, LPO, LYZ, MYH11, NPHS1, NRG3, PGR, PLEKHG1, PPP1R16B, PPP1R1A, PRR4, RASSF2, SACK1A, SCGB1D1, SCGB2A1, SLC12A2, SLC2A5, TBC1D30, TNFRSF8
